Paper: PMC11530239 (part 3 of 3)
Gene lists read by software from the paper's tables and supplementary files (Rummagene). Names were converted to human gene symbols, whatever the organism studied; row order is not kept.

Column: elife-94811-supp1.xlsx-DCP1abKO_WT-Unnamed_8
Genes (1955): AARD, ABCA10, ABCA2, ABCA3, ABCA7, ABCB4, ABCB6, ABCC10, ABCC4, ABCF2, ABCG1, ABCG2, ABCG4, ABCG8, ABHD13, ABHD15, ABHD16A, ABI3BP, ABLIM3, ABRACL, ABT1, ACAP3, ACBD4, ACER2, ACHE, ACSF2, ACSL6, ACTL8, ACTRT3, ACVR1C, ADAM15, ADAM23, ADAMTS10, ADAMTS12, ADAMTS14, ADAMTS20, ADAMTS7, ADAT3, ADGRA2, ADGRB2, ADGRE2, ADGRL3, ADI1, ADM, ADM2, ADM5, ADNP, ADORA2A, ADPRM, ADRA1B, ADRB1, ADRB2, AFAP1L2, AFF2, AFF3, AFG2B, AGAP2, AGBL3, AGMAT, AGRN, AHDC1, AHNAK2, AIFM2, AJUBA, AK9, AKAP3, AKNA, AKR1C1, AKR1C2, AKR1C3, ALAD, ALDH16A1, ALDH1L1, ALDH1L2, ALDH3A1, ALG10, ALKAL1, ALKAL2, ALKBH3, ALPK2, ALS2CL, AMOTL2, AMY2B, ANGPTL2, ANK1, ANK2, ANKRD1, ANKRD11, ANKRD24, ANKRD34B, ANKRD63, ANO1, ANO2, ANTKMT, ANTXR2, ANXA1, AOC2, APC2, APEH, APLN, APOBEC3D, APOBEC3F, APOBEC3H, APOE, AR, ARB2A, ARG2, ARGLU1, ARHGAP11B, ARHGDIG, ARHGEF10, ARHGEF17, ARHGEF2, ARHGEF39, ARHGEF4, ARID5B, ARL14, ARL5A, ARL6IP5, ARMCX4, ARMCX5-GPRASP2, ARMH1, ARMH4, ARPC1B, ARSB, AS3MT, ASAH2, ASDURF, ASGR1, ASIC3, ASIC4, ASNS, ASPNAT, ASS1, ASTN1, ATF3, ATG9B, ATOH7, ATP13A2, ATP2B4, ATP5MC1, ATP6V1A, ATP6V1B2, ATP8A2, ATR, B3GALT1, B3GALT6, B4GALNT1, B4GALT6, B4GAT1, BAALC, BAAT, BACH2, BAHCC1, BAHD1, BAMBI, BARX2, BASP1, BATF2, BAX, BCHE, BCL11B, BCL2, BCL6, BCLAF1, BDH1, BDKRB2, BDNF, BEAN1, BEND4, BEND5, BEST1, BEX5, BHLHE40, BICD2, BICDL1, BICRAL, BIVM, BLK, BLOC1S4, BLTP3A, BMAL1, BMAL2, BMP1, BMP6, BMPER, BNC1, BNIP3L, BORCS6, BORCS8-MEF2B, BRAF, BRINP2, BRINP3, BRME1, BRPF3, BSN, BST2, BTG1, BUD31, C10orf143, C10orf95, C11orf96, C17orf58, C18orf21, C19orf38, C1QTNF4, C1QTNF5, C1QTNF6, C1R, C1orf162, C1orf226, C1orf54, C2, C20orf204, C2CD4C, C2orf69, C2orf92, C3orf80, C4A, C5, C5AR1, C5orf34, C6orf163, C8orf48, C8orf58, CA12, CA14, CA2, CA8, CAB39L, CABCOCO1, CACNA1B, CACNA1C, CACNA1G, CACNA2D2, CACNG6, CACNG8, CADM2, CALCOCO2, CALM1, CAMK1G, CAMKK1, CAMKV, CAPN10, CAPN15, CAPN3, CAPN6, CARNMT1, CARS1, CASP10, CASS4, CASTOR2, CAVIN1, CBR4, CBX2, CBX6, CC2D2A, CCDC102A, CCDC112, CCDC122, CCDC146, CCDC169, CCDC171, CCDC177, CCDC191, CCDC25, CCDC28A, CCDC50, CCDC61, CCDC68, CCDC78, CCDC80, CCDC85A, CCDC85B, CCDC85C, CCER2, CCN1, CCN3, CCNB1IP1, CCNO, CCR10, CD24, CD68, CD7, CD70, CD72, CDA, CDADC1, CDC14A, CDC42BPG, CDC42EP1, CDH10, CDH12, CDH4, CDK3, CDK5R1, CDKL3, CDKN2AIP, CDNF, CDO1, CDRT4, CDYL, CDYL2, CEACAM19, CEBPA, CEBPB, CEBPD, CEBPG, CECR2, CEL, CELF2, CELSR2, CELSR3, CEP170B, CEP95, CFAP43, CFAP46, CFLAR, CGA, CGN, CGRRF1, CHAC1, CHAC2, CHD2, CHDH, CHERP, CHGB, CHIC2, CHMP4C, CHMP7, CHPF, CHRDL1, CHRDL2, CHRM3, CHRM4, CHST2, CHST4, CHTF18, CIART, CILP2, CIRSR, CISH, CITED1, CKMT1A, CKMT1B, CLCN4, CLDN10, CLEC11A, CLEC2D, CLIC2, CLIC4, CLIP1, CLN8, CLP1, CLSTN2, CLTRN, CLUH, CLVS2, CMTM6, CNIH3, CNOT4, CNOT7, CNPY1, CNTN1, CNTNAP2, CNTRL, COA8, COL12A1, COL13A1, COL16A1, COL18A1, COL23A1, COL2A1, COL3A1, COL4A1, COL4A2, COL5A1, COL7A1, COLEC11, COLQ, COMMD3-BMI1, COMMD8, COMT, COMTD1, COPS8, CORO1A, CORO6, COX16, COX19, COXFA4L2, CPEB1, CPED1, CPQ, CPS1, CPZ, CRACDL, CRACR2B, CRCP, CREB3L2, CREB5, CREBBP, CREG2, CRISPLD1, CRLF1, CRTAC1, CRTC3, CRYAB, CSAG2, CSRP2, CTF1, CTH, CTIF, CTNNB1, CTSB, CTSZ, CTXN1, CUL1, CX3CL1, CX3CR1, CXADR, CXCL12, CXCL8, CXCR4, CXXC5, CYB561D2, CYBRD1, CYP26A1, CYP26B1, CYP27C1, CYP2S1, CYREN, CYRIA, DAB2, DACT3, DAG1, DBH, DCAF10, DCP1A, DCTN6, DDAH2, DDIT3, DDIT4, DDIT4L, DDR2, DDX19B, DDX23, DDX59, DEGS2, DENND2A, DEPDC1B, DEPP1, DGKQ, DHCR24, DHRS3, DIAPH2, DIRAS3, DISP2, DKK3, DLC1, DLEC1, DLGAP3, DLK2, DLL1, DMRT3, DMRTA2, DMTN, DNAAF11, DNAH10, DNAH17, DNAI4, DNAJB2, DNAJB9, DNAJC18, DNAL4, DNER, DOCK5, DOCK8, DOCK9, DOK6, DPEP1, DPF3, DPY19L1, DPYSL3, DRC5, DRP2, DSC1, DTNBP1, DTX1, DTX3L, DUOX2, DUSP12, DUSP16, DUSP2, DUSP23, DYNC2I1, DYRK3, DZIP1, EBF4, EDA, EDA2R, EEIG2, EFEMP1, EFNA3, EFNA4, EFNB1, EFNB2, EGLN3, EGR1, EGR3, EID2, EIF1, EIF1B, EIF2B3, EIF4EBP1, EIF5A, ELFN2, ELMO3, ELP3, EMC10, EME2, EMILIN2, EML3, EML5, EML6, EMX1, ENDOG, ENG, ENO2, ENO4, ENPP2, ENTPD4, ENTREP1, EOMES, EPC2, EPHA10, EPHA3, EPHA6, EPHB6, EPHX2, EPPK1, EPSTI1, ERAP2, ERBB3, ERBB4, ERCC5, ERFE, ERI1, ERICH1, ERN1, ESPNL, ESRP2, ESRRA, ESRRB, ESX1, ETNK1, ETNPPL, ETV5, EVA1C, EXOC3L1, EXOSC6, EYA2, F12, F8, FA2H, FAAP100, FABP6, FADS2, FAM120C, FAM13B, FAM13C, FAM161B, FAM167A, FAM174B, FAM193A, FAM20C, FAM228B, FAM24B, FAM43B, FAM53B, FAM81A, FAM86B1, FAM86B2, FAS, FASN, FASTKD4, FAT3, FAXDC2, FBLIM1, FBLL1, FBN2, FBXL6, FBXL8, FBXO16, FBXO25, FBXO27, FBXO33, FBXO43, FBXO9, FDXR, FEM1A, FER1L5, FERMT1, FERMT2, FGD1, FGF21, FGFR3, FHOD1, FILIP1, FILIP1L, FKBP1C, FLRT2, FLT1, FLVCR1, FMC1-LUC7L2, FN3K, FNDC10, FNDC5, FOLR1, FOSL1, FOXA3, FOXB1, FOXC2, FOXD4, FOXJ2, FOXK1, FOXN2, FOXN4, FOXO4, FOXP2, FRAT1, FREM2, FRMD3, FRMD8, FRMPD2, FRMPD3, FSBP, FSCN1, FSTL1, FSTL4, FUT1, FYN, FZD8, FZD9, G0S2, G3BP1, GABARAPL1, GABPB2, GABRE, GAD2, GADD45A, GAL3ST1, GALNT14, GALNT18, GALNTL6, GAN, GANC, GARIN1A, GARS1, GAS1, GAS6, GASK1A, GASK1B, GATA3, GATA4, GATM, GCC1, GCH1, GCNT1, GCNT2, GDAP1, GDAP1L1, GDF10, GDF6, GDPD5, GEM, GEMIN4, GET1, GFRA2, GFRA3, GGNBP2, GHR, GIPR, GJA3, GJB2, GJD3, GKAP1, GLA, GLB1, GLDC, GLDN, GLI1, GLS, GLS2, GLUL, GMDS, GMEB1, GNA15, GNG4, GNRH1, GOLGA6A, GOLGA7B, GOLPH3L, GOT1, GP6, GPC6, GPD1, GPD1L, GPR12, GPR180, GPR19, GPR3, GPR50, GPR85, GPRASP1, GPRIN1, GPT2, GPX1, GPX8, GRB10, GRIK3, GRIN3B, GRIP1, GRIP2, GRM4, GRM8, GSTO2, GTF2E2, GTF2IRD1, GUCA1B, GUCY1A1, GXYLT2, GYPC, H1-0, H1-10, H2AX, H3C6, HAGHL, HAPLN4, HAS2, HCLS1, HERPUD1, HES4, HES5, HES7, HEY2, HHEX, HHIP, HIC1, HIGD1A, HLA-DPA1, HLA-DPB1, HLA-DRA, HLA-DRB5, HMGCR, HMGCS1, HMOX1, HMX3, HNF4G, HNRNPL, HOXA5, HOXA6, HOXA9, HOXB5, HOXB6, HOXB9, HOXC13, HPGD, HPS6, HRK, HS6ST3, HSCB, HSF4, HSPA1A, HSPA2, HSPA6, HSPB8, HSPD1, HSPE1, HSPG2, HTD2, HTR2C, HTR7, HYAL2, ICA1L, ICAM4, ICAM5, ID1, IDE, IDI1, IDNK, IER5, IER5L, IFI16, IFI27L2, IFI30, IFI35, IFIH1, IFITM10, IFITM3, IFT46, IFT56, IGF2, IGFBP2, IGFBP3, IGFBP5, IGFBP7, IGIP, IGLON5, IGSF1, IGSF11, IGSF21, IGSF9, IGSF9B, IL17D, IL17RE, IMP3, INA, INAFM2, INCENP, INHBA, INHBC, INHBE, INKA2, INPP5D, INSC, INSM1, INTS1, INTS10, INTS12, INTS9, IPO5, IQCB1, IQSEC3, IRF2BP2, IRS2, IRX6, ISG20, ISL2, ISM1, ISYNA1, ITGA1, ITGA7, JADE2, JAG2, JAKMIP2, JDP2, JHY, JMJD1C, JRK, KAT7, KBTBD11, KBTBD6, KBTBD7, KCMF1, KCNA2, KCNC1, KCNC4, KCNE4, KCNG3, KCNH3, KCNJ12, KCNJ4, KCNK15, KCNQ1, KCTD12, KCTD15, KCTD7, KCTD9, KDM4A, KDM6B, KDM7A, KEL, KIAA0319, KIAA0408, KIAA1549, KIAA1586, KIF13B, KIF1A, KIF20A, KIF26A, KIF5C, KIZ, KLF11, KLF12, KLF14, KLF5, KLHDC7B, KLHL17, KLHL21, KLRG2, KMT5B, KPNA4, KRABD4, KRCC1, KREMEN2, KRT17, KRTAP19-1, KRTAP5-1, KTI12, LAMA1, LAMA4, LAMA5, LAMP3, LARP6, LARS2, LBR, LCA5L, LDAH, LDHD, LDLR, LDLRAD2, LENG9, LEPROTL1, LETM1, LFNG, LGALS1, LGALS3, LGALS3BP, LGI1, LGI4, LGR5, LGR6, LIF, LIG4, LIMCH1, LIMS2, LINGO3, LMCD1, LMO1, LMO4, LMOD1, LNP1, LONRF1, LOXL1, LOXL2, LOXL4, LPCAT1, LPCAT4, LPL, LPXN, LRATD1, LRATD2, LRFN4, LRIG3, LRP1B, LRP2, LRP3, LRP4, LRRC10B, LRRC15, LRRC26, LRRC37A3, LRRC4, LRRC45, LRRC58, LRRC61, LRRC66, LRRC73, LRRC8D, LRRTM4, LRTM3, LSAMP, LSM2, LSMEM1, LSS, LST1, LUC7L2, LURAP1L, LXN, LY6G5C, LYPD6, LYPD6B, LYRM1, LYRM9, LZIC, MACO1, MAFB, MAGEA11, MAGEB2, MAGEB6, MAGEE1, MAGEH1, MAK16, MAL2, MAML2, MAN2B1, MANEA, MAOB, MAP2, MAP2K3, MAP2K5, MAP3K9, MAP6, MAPK13, MAPKAPK3, MARCHF1, MARCHF2, MARS2, MASP2, MCPH1, MCTS2, MDGA1, MDM2, MED10, MED11, MED12L, MED30, MED8, MEF2B, MEGF11, MEGF6, MEGF8, MEIOSIN, MEIS2, MEOX1, MESP2, METRN, METTL4, MEX3C, MFAP4, MFHAS1, MGAT3, MGAT5, MGST1, MICOS10, MIF4GD, MIPEP, MIS18BP1, MKI67, MKRN1, MLH3, MLLT11, MMD, MME, MMP14, MMP15, MMP23B, MN1, MND1, MNS1, MOB1A, MORN3, MPLKIP, MPZL3, MRI1, MRO, MROH1, MROH7, MRPL19, MRPL34, MRPS28, MRPS33, MRPS7, MSH6, MSMO1, MSX1, MT1X, MTFMT, MTHFD2, MTIF3, MTMR9, MTUS1, MTUS2, MUC20, MVP, MX1, MYBL1, MYC, MYD88, MYEOV, MYH15, MYH3, MYO3A, MYOD1, MYOM2, MYORG, NAAA, NACAD, NACC2, NAGLU, NALF2, NANOS1, NAP1L2, NAP1L3, NBEAL2, NBPF1, NCBP2AS2, NCKAP5, NCLN, NCOA7, NDC80, NDRG1, NDUFAB1, NDUFB3, NDUFB5, NECAB1, NECTIN1, NECTIN4, NEFL, NEIL2, NEK4, NELL1, NEURL1B, NEUROG2, NFASC, NFE2L2, NFIL3, NFKBIA, NFKBIL1, NFYC, NHLH2, NHSL1, NHSL2, NIBAN1, NICOL1, NIM1K, NINJ1, NIP7, NIPAL1, NKAIN1, NKTR, NKX1-2, NKX3-1, NLGN3, NLRC4, NMI, NMNAT1, NMU, NOG, NOP9, NOTCH1, NOTCH2NLA, NOTCH2NLB, NOTCH3, NPB, NPC1L1, NPIPA3, NPIPA7, NPIPB2, NPL, NPNT, NPPC, NPR3, NPTX1, NPTX2, NPTXR, NPY5R, NQO1, NR3C2, NRARP, NRG1, NRP1, NRXN3, NSRP1, NT5C3A, NT5DC2, NTHL1, NTN3, NTNG1, NTRK2, NTS, NUB1, NUDT4B, NUDT8, NUP210, NUPR1, NXF3, NXT2, NYAP1, OARD1, OAT, OBI1, ODAD2, ODAD4, OGT, OLIG1, OPN3, ORAI2, ORC5, OSCP1, OSR1, OSTM1, OTUD7A, OTX2, OVGP1, OXLD1, P2RY1, P2RY11, PACRG, PADI3, PAK3, PALD1, PAQR4, PAQR6, PAQR9, PARD3, PARP16, PARP9, PARVA, PAX1, PAX3, PAX5, PAX6, PBK, PBX3, PCCA, PCDH1, PCDH12, PCDH20, PCDHGA7, PCDHGA9, PCK1, PCK2, PCM1, PCNX3, PCSK1N, PCSK2, PCYT1B, PDCD4, PDE12, PDE1C, PDE3A, PDE3B, PDE4A, PDE4B, PDE4D, PDIA2, PDLIM2, PDX1, PDXP, PDZRN3, PEA15, PER2, PER3, PET100, PEX39, PFAS, PFDN4, PFKFB4, PGAM1, PGM2L1, PGP, PGR, PGRMC1, PHF21A, PHGDH, PHKB, PHLDA2, PHOSPHO1, PHOSPHO2, PHRF1, PIEZO1, PIF1, PIGW, PIGZ, PIK3R4, PILRA, PIM2, PIM3, PIMREG, PINX1, PIPOX, PITPNM1, PITX3, PKIA, PKIG, PKM, PLA2G4A, PLA2G4C, PLAC8, PLCD4, PLCL1, PLD5, PLEC, PLEKHA2, PLEKHA6, PLEKHF1, PLEKHG1, PLIN2, PLK3, PLP2, PLPP4, PLPP7, PLXNA4, PLXNB1, PLXND1, PMAIP1, PMEL, PMM1, PMPCA, PMVK, PNMA2, PNP, PNPLA4, PNPLA6, PNPO, POGLUT2, POLN, POLR1G, POLR2L, POLR3C, POLR3D, POLR3G, POMGNT2, POP1, POP5, POU3F1, POU3F2, POU6F1, PPARA, PPAT, PPCDC, PPEF1, PPFIA2, PPL, PPP1R15A, PPP1R3B, PPP1R3D, PPP1R3G, PPP2CB, PPP2R2A, PPP2R3C, PPP3CC, PRDM5, PRDX1, PRDX3, PRELID3A, PREX1, PRICKLE1, PRICKLE3, PRKACB, PRKAR1B, PRKX, PRMT6, PRNP, PROCR, PROK2, PROSER1, PROX2, PROZ, PRR35, PRRT2, PRRX1, PRSS23, PRSS35, PRSS8, PRXL2B, PSAT1, PSCA, PSD3, PSMA2, PSMB3, PSMC3IP, PSPH, PTAFR, PTCHD1, PTGFR, PTGIS, PTK2B, PTN, PTP4A1, PTPN12, PTPN13, PTPRF, PTPRM, PTPRN2, PTX3, PWWP3B, PXDC1, PYCR3, PYROXD1, QRFPR, QTMAN, R3HCC1, RAB15, RAB27B, RAB39A, RAB3C, RAB40A, RAB43, RABL6, RAD9B, RAP2A, RAPGEF3, RAPGEFL1, RASA4, RASAL1, RASGRF2, RASGRP2, RASGRP3, RBM12B, RBM15, RBM15B, RBM24, RBMS3, RBP1, RBPMS, RCAN1, RCN1, REC8, RECQL4, REELD1, REEP1, REEP4, RELB, RELL2, RENBP, REPS2, RET, RFK, RFT1, RFTN2, RGMB, RGS10, RGS4, RHOB, RHOBTB2, RHPN1, RIBC2, RILPL1, RIMBP2, RIN2, RINL, RIPK2, RIPPLY2, RNF122, RNF123, RNF175, RNF214, RNF32, RNF41, RNF43, ROR2, RORB, RP2, RP9, RPP25, RPP25L, RPRML, RPS27L, RPS6KA2, RSPH4A, RTEL1, RTL8B, RTN4RL1, RTN4RL2, RUBCNL, RUFY4, RUNX1T1, RXRG, RYR1, S100A16, S100A4, SALL4, SAMD12, SAMD5, SAMD9L, SAPCD1, SAPCD2, SARAF, SARDH, SARM1, SARS1, SAT1, SBF1, SCAND1, SCAP, SCARA3, SCARA5, SCD, SCD5, SCFD2, SCG5, SCN2A, SCN4A, SCN4B, SCN5A, SCO2, SCRIB, SCUBE1, SDC1, SDC2, SDF2L1, SEC14L2, SELENOP, SEMA3A, SEMA3B, SEMA3C, SEMA3F, SEMA6A, SENP6, SERF1A, SERPING1, SESN1, SESN2, SETBP1, SF3B5, SFXN1, SH2D3A, SH2D4A, SH2D5, SH3YL1, SHANK1, SHC2, SHH, SHISA4, SHLD3, SHPK, SHROOM2, SIAH2, SIK1, SIPA1L2, SIVA1, SKA1, SLC10A5, SLC13A4, SLC13A5, SLC16A1, SLC16A10, SLC16A4, SLC16A6, SLC16A7, SLC1A4, SLC24A4, SLC25A10, SLC25A37, SLC25A43, SLC26A1, SLC26A6, SLC27A2, SLC27A3, SLC27A4, SLC2A13, SLC2A4, SLC30A1, SLC30A3, SLC31A2, SLC33A2, SLC37A4, SLC38A2, SLC39A14, SLC3A2, SLC43A3, SLC44A2, SLC4A11, SLC4A7, SLC5A12, SLC61A1, SLC68A1, SLC6A11, SLC6A13, SLC6A15, SLC6A16, SLC6A6, SLC6A9, SLC7A1, SLC7A11, SLC7A3, SLC7A8, SLCO2A1, SLCO4A1, SLIT2, SLIT3, SLMAP, SLX4, SMAD1, SMAGP, SMC1B, SMG9, SMIM10L1, SMIM30, SMOC2, SMOX, SMPD3, SNCB, SNRNP35, SNX19, SNX22, SNX24, SNX32, SORBS2, SORBS3, SORCS1, SORCS2, SOSTDC1, SOWAHA, SOWAHD, SOX2, SOX21, SOX7, SP100, SP110, SP140L, SP8, SPACA9, SPAG16, SPAG17, SPATA18, SPCS3, SPECC1L, SPHK1, SPINK5, SPINT2, SPMIP4, SPOCK1, SPOCK2, SPRED3, SPRY2, SPRYD4, SPTBN2, SPTSSB, SQLE, SRGAP3, SRPX2, SRSF2, ST8SIA2, STARD4, STARD8, STAT4, STC1, STC2, STEAP2, STEAP3, STIMATE, STMN3, STMND1, STPG1, STPG3, STUM, STX11, STYK1, SUCLG2, SUGCT, SULT1C2, SULT1C4, SUSD4, SVEP1, SVIP, SWI5, SYCE2, SYCP2, SYF2, SYP, SYPL2, SYT11, SYT14, SYT2, SYT9, TADA2A, TAF6L, TAGLN, TAP1, TARS1, TAS2R4, TAS2R5, TBL3, TBXAS1, TCAF2, TCEAL3, TCEAL7, TCHP, TCIM, TEKT2, TELO2, TENM4, TENT5B, TENT5C, TES, TESMIN, TEX19, TEX22, TEX30, TFAP2A, TFPI, TFRC, TGDS, TGFA, THAP11, THBD, THBS3, THSD4, TIAM1, TIGD5, TIMM9, TIPARP, TKTL1, TLCD1, TLCD3B, TLCD4-RWDD3, TLK2, TLL1, TLL2, TM2D3, TM6SF2, TM9SF2, TMBIM1, TMC5, TMCO6, TMEM100, TMEM102, TMEM121, TMEM130, TMEM132A, TMEM132E, TMEM145, TMEM14A, TMEM151B, TMEM154, TMEM158, TMEM160, TMEM268, TMEM35A, TMEM37, TMEM39B, TMEM74, TMEM92, TMIE, TMOD1, TMOD2, TMT1A, TMTC1, TMTC4, TMX1, TNC, TNFRSF10C, TNFRSF10D, TNFRSF8, TNFRSF9, TNKS, TNNT1, TNXB, TOB1, TOGARAM2, TOX, TOX2, TP53I3, TPBGL, TPGS1, TPK1, TPP2, TPPP, TPPP3, TPST2, TRABD2B, TRERF1, TRIB3, TRIM17, TRIM24, TRIM28, TRIM29, TRIM32, TRIM35, TRIM39, TRIM46, TRIM68, TRIM73, TRIM74, TRIP10, TRMT10B, TRMT10C, TRMT9B, TRNT1, TRPA1, TRPV3, TSHZ2, TSHZ3, TSPAN11, TSPYL1, TTC13, TTC14, TTC17, TTC39A, TTLL1, TTLL2, TUBA4A, TUBB3, TUBB4B, TUBE1, TULP3, TUSC2, TUSC3, TWSG1, TXNIP, TXNL1, TXNL4B, TYRO3, TYSND1, U2AF2, UBA6, UBAP1, UBE2D1, UBE2N, UBOX5, UBXN8, UCHL1, UCP2, UFSP1, UFSP2, UGGT2, UGT3A2, UGT8, UHMK1, ULBP1, UNC5A, UNC80, UNCX, UNKL, UPP1, USE1, USP30, USP47, USP51, VAMP8, VAPB, VASH1, VAV1, VCP, VEGFA, VGLL3, VILL, VLDLR, VPS37A, VPS9D1, VRK2, VWA5A, VWA5B1, WAC, WBP4, WDR17, WDR31, WDR4, WDR81, WDR93, WDSUB1, WNK3, WNK4, WNT11, WNT6, WNT7B, WNT8B, WRN, WWC3, XBP1, XKR5, XPNPEP3, XRCC2, XXYLT1, YAE1, YARS1, YARS2, YJEFN3, YPEL1, YPEL2, YPEL5, ZBED3, ZBTB2, ZBTB42, ZBTB45, ZC3H10, ZC3H12A, ZC3H8, ZCCHC12, ZCCHC8, ZCRB1, ZDHHC11, ZDHHC2, ZDHHC22, ZDHHC8, ZEB2, ZFAND2A, ZFAND3, ZFP2, ZFP28, ZFP64, ZFP69B, ZFPL1, ZFPM1, ZFYVE26, ZGLP1, ZMAT1, ZMAT3, ZMYM5, ZNF10, ZNF107, ZNF114, ZNF134, ZNF136, ZNF138, ZNF140, ZNF16, ZNF160, ZNF17, ZNF177, ZNF181, ZNF232, ZNF239, ZNF273, ZNF28, ZNF285, ZNF30, ZNF341, ZNF35, ZNF354A, ZNF362, ZNF383, ZNF385A, ZNF385C, ZNF391, ZNF404, ZNF416, ZNF425, ZNF429, ZNF44, ZNF461, ZNF467, ZNF490, ZNF501, ZNF521, ZNF525, ZNF532, ZNF543, ZNF548, ZNF552, ZNF566, ZNF568, ZNF569, ZNF570, ZNF574, ZNF585B, ZNF605, ZNF608, ZNF627, ZNF630, ZNF66, ZNF672, ZNF674, ZNF681, ZNF701, ZNF713, ZNF724, ZNF747, ZNF773, ZNF777, ZNF829, ZNF836, ZNF84, ZNF85, ZNF862, ZNF875, ZNF879, ZNF883, ZNF91, ZNHIT2, ZP3, ZYX
